Gene lists read by software from the paper's tables and supplementary files (Rummagene). Names were converted to human gene symbols, whatever the organism studied; row order is not kept.

Genes (14): TRIO, SLC52A2, NTRK1, CACNA1D, LRP2, ERBB4, CD38, MAPK1, RAI1, PIK3CG, RELN, GRIK4, CNTN2, MTOR
Column: 13229_2024_Article_633.nxml-Table_2-Gene

Genes (1725): INTS4, FBL, RPS29, MPDU1, CSNK2B, RPF2, MRPL33, FH, PGAM1, TMED2, RPL22L1, PAXBP1, CWC25, RBM33, SEC16A, TAF6L, MRPS7, GTF2H1, NOL10, RINT1, DCAF7, SAP30BP, AIFM1, SRP14, GPKOW, IWS1, PSMA7, CINP, CENPC, UTP11, NCOA2, TIMM22, UBA1, API5, SNRNP70, BRD8, MED18, NOP14, RFC2, SLC25A19, ATP6V1F, PDAP1, CCT2, MRPL12, LAMTOR1, RPL32, TBCD, GTF3C1, HNRNPH1, UQCRQ, METTL1, ERCC3, YEATS2, RPS15, GTPBP4, TIMM10, ALG2, MRPS18A, DDX52, UBE2I, PPAT, UBA3, BANF1, HNRNPA1, VPS51, CENPH, EIF4A2, LTV1, PRDM10, MRPL39, DTL, SAE1, SDHA, TMEM238, NSRP1, COPG1, NGRN, CHAF1B, RRM1, NARS2, PPIL1, EXOSC5, MRPL27, ATR, NFYC, CDIN1, NAPG, RPS4X, ELOB, ZNHIT3, GTF3C3, MED23, IMPDH2, THRAP3, UPF2, FBXO5, PSMG1, UBE2H, PCNT, DIMT1, PFDN2, USP9X, UQCRFS1, NFYB, NUP214, SSRP1, TIMELESS, DDX59, DMAP1, HAUS6, RPL17, DNAAF10, RBBP6, MAGOH, MRPL48, RPL9, NPAT, ZC3H18, MRPL40, KANSL3, UXT, GNL3, RRM2, DHDDS, EXOC1, UBR4, NUP93, CLSPN, ANAPC5, RPL37, TIMM23, CLNS1A, SFPQ, COPZ1, FCF1, COX15, BANP, RRP15, PTCD3, SCD, SMARCB1, PPP1R8, METTL16, WAPL, POP7, PFDN5, PTAR1, DCTN3, DNAJC2, PCF11, HNRNPA2B1, MRPS24, BUD13, WDR74, DDX19A, CAPNS1, DPY30, RPS16, FANCC, STEEP1, MRPS27, HARS2, PREB, DNTTIP2, RANGAP1, GINS1, BRIP1, VPS72, ACTL6A, COG3, DDX47, TTC27, GTF3C5, DDX46, NELFA, POLR2I, UBE2L3, TAF13, COPA, RRP1, POLR2L, SMC4, GEMIN2, MTG1, STRIP1, NBAS, IPO11, LYRM4, PCNA, ICE1, ATP13A1, ARCN1, PWP2, GATC, PTTG1, RPL19, SNRPE, GABPA, HJURP, ANLN, NAA50, NSA2, CCT5, METTL3, SARNP, NUP153, SNAPC1, DBR1, PUM1, CDC45, DHX38, UCHL5, YPEL5, XAB2, MED17, CDC6, GTF3C6, SF3B1, NEDD1, CDC20, MRPL51, TSC22D2, ATP5F1C, ILF2, HAUS2, BORA, TRAPPC1, ZFR, TFIP11, WARS2, ACTR3, LEO1, SMU1, INTS2, TARS1, RPS7, POLR2B, BOD1L1, ATP5F1B, RPS6KB1, PRIM1, ELL, COA5, TSLIG3B, CEP43, TOP1, MRPS17, TANGO6, NLE1, MYBL2, CUL2, SKP1, EWSR1, BMS1, PRORP, EFTUD2, STRAP, MDC1, RPL18, COG1, PRPF19, SFSWAP, FXN, TOPBP1, MATR3, EIF2S2, WDR5, MAT2A, CHCHD4, DARS2, PDRG1, SMARCA5, OSBP, RBM25, VPS36, KANSL2, NCBP1, PSMD3, ZRANB2, DDX20, RTTN, NUFIP1, SNF8, HSPE1, TRAPPC4, DLD, RBM14, ZBTB17, POLR3K, SENP6, RPS3, CLPB, RREB1, LENG1, WDR75, GLE1, PRPF18, TRNAU1AP, NFYA, CEP350, AFG3L2, CTPS1, EXOC4, SUPT6H, DLST, TSLIG1, ALYREF, PMVK, NUP42, MRPL34, SNRNP27, NCBP2, CIT, PRPF3, EAPP, SF3B2, TOMM22, HTATSF1, NUBP2, LIN54, DDX24, RSRC2, RPP40, SASS6, RBM12, MCRS1, ZC3H13, RNPC3, LENG9, COX5B, NONO, ACO2, WEE1, GPN1, TEFM, ILF3, SPRTN, ORC2, RPL13A, RBBP5, VCP, CDT1, RPL5, PNN, SHQ1, CEP152, NHLRC2, ARMC7, RPL34, PFAS, TTK, INO80, CAB39, PSMB2, NUDC, MNAT1, RNF168, PTPMT1, PSMB5, TUBGCP3, SRSF3, RFC4, HSPA5, YY1, EIF3A, SLX4, CFDP1, SCO1, PCID2, ALG1, ZNHIT1, SART1, MMS22L, G3BP2, ABCE1, SART3, PNPT1, CDK12, TOMM40, MRPS9, SRRT, IPO9, PPP4C, HELQ, WDR18, MED12, ADAT2, RPS10, PET117, VPS33A, RRP9, MRPS31, TMEM41B, MPHOSPH6, STMP1, SDHC, DDOST, RRP12, SMC6, CDCA5, SDHAF4, NCAPD2, GABPB1, SPAG5, CDK7, ALDOA, CSE1L, KIF18A, HSPA8, SRP72, HBS1L, ERCC2, SNRPB, RPSA, DHX15, SOD2, CHAF1A, NGDN, EIF3B, MRPL52, USP36, HNRNPK, RPS21, USP5, MASTL, ATL2, UTP6, ATP6AP2, LDLR, MTOR, RAD17, PGK1, ARPC2, MRPS10, ANKRD17, GTF2A2, PPP1R11, EMC3, RPS23, NAE1, RPL41, CPSF3, LIAS, NAA20, PTPA, PSMB4, PLK4, CEP44, RPS12, MRPL4, MRPL24, USP37, PAF1, SAP18, HAUS1, MCM5, RPS13, FIS1, GRPEL1, UROD, NOP58, LAS1L, DDX18, COG5, CHMP3, MCM10, ADAR, SMC5, ATP6V0B, PSMD6, TTF2, DCTN5, DDX56, SKA1, WDR25, XPO1, KANSL1, SRCAP, SUZ12, WARS1, MED27, RCL1, ZBTB35, TTC4, RANBP3, GTF2H3, PMPCB, EMC7, CWF19L2, SRBD1, TBCE, ZNF148, HAUS4, MRPL32, ABCB7, RBM42, GEMIN4, UBE2S, BUB1, COASY, RPS26, AHCY, DCP2, TAF9, ZRSR2, CDC16, HCFC1, RPS15A, MED13, ELP2, CENPW, NOM1, DKC1, DNAJC9, EED, NOL7, CRNKL1, DENR, RPL35, SOD1, FDPS, COQ4, SNRPD1, RUVBL1, BYSL, WDR46, MZT1, PPAN, PES1, FUBP1, ATP5F1E, MOB4, CCDC174, INTS7, PRELID1, ATP6V1G1, ATP6V1E1, NOLC1, HEATR1, UQCRC2, CTDP1, NOPCHAP1, COPB1, IMMT, RNF4, SDHD, RMP64, CREBBP, XRCC2, TMEM167A, NOP16, RPS27A, DDX6, RIOK2, RBX1, DNMT1, NUSAP1, RPL15, PSMD7, CHEK1, EIF5, RPL21, ORC6, SKA2, RBM22, GTF2F2, GRWD1, CNOT1, LIN52, RPA2, DDX3X, LIG1, THOC5, EDC4, APC, THOC1, SRSF10, PNO1, DHX8, PPP6C, FANCD2, TOP3A, DDX49, PARS2, TSEN54, FIP1L1, KRR1, WDHD1, INTS12, PHF5A, URI1, SON, LRR1, PSMB7, NOP9, SUGT1, EXOSC8, SRP9, NUP155, WDR82, CDIPT, EEF2, CAPZB, LRPPRC, DUT, SLC25A3, MRPL18, TPT1, ARPC4, GPATCH1, PSMC3, MRPS18C, RTF2, DDX51, CHMP6, AMD1, MTREX, NUDCD3, POLR1E, RPL23, RBM8A, AFG2A, NEDD8, UBL5, CPSF6, NAT10, RPL37A, INCENP, UTP15, PGS1, LENG8, TUBGCP4, KIF11, ELP1, UQCC1, YAE1, SACM1L, SEPSECS, ZCRB1, PRCC, ATIC, OGA, CNOT3, ATP5MG, MED15, RPIA, DNAJC11, FANCB, EXOC2, RAD23B, MRPS15, ELAC2, KRI1, HAUS3, POLR1B, CCT7, APEX1, NDUFB4, RPL10A, PSMF1, SNRPG, WDR12, TARDBP, EIF2B2, NDUFV2, YRDC, RPS2, U2AF1, SUGP1, CNOT11, NFS1, RTF1, CTR9, SMG6, PFDN6, DDX27, LUC7L3, NUP98, VMA22, WDR43, CEP63, SLC35B1, RPTOR, RNASEH2B, MED1, ZNF143, LIN9, TPI1, TCP1, SEC61A1, CFAP298, ZNHIT6, PGM3, RPS6, ATP6AP1, MRPL44, BCL2, BRCA1, ATP5PO, CEP57, RARS2, CDK1, DHFR, IDI1, SPCS2, MRPL19, RPL3, MRPS12, PRPF31, KAT8, SMG1, MED29, LSM6, CHERP, AQR, OXA1L, EIF4A1, ATP6V0C, RPL18A, SYMPK, ZC3H4, WBP4, DDX23, CMPK1, ANAPC1, RPLP1, FANCL, UBTF, EBNA1BP2, SNRPA, CWC22, AATF, INTS13, EIF3I, NELFB, PRPF8, MRPL20, ALG14, VMP1, ZNF622, USPL1, TIPRL, RABGGTB, RTRAF, CIAO2B, CSDE1, PSTK, SPC24, CHTOP, UBAP1, RAD1, NOL12, TRAPPC3, XRN2, PIK3R4, BCL2L1, PPIL4, NMNAT1, BUD31, SNRNP35, EXOSC1, PDS5A, RPL22, DDB1, RNGTT, SMNDC1, VPS13D, RPL29, MRPL47, CARS1, PSMC4, PRPF40A, LETM1, MED28, TRIAP1, POLR1F, DNAJA3, PPP1R10, UTP4, ATP5MF, NUCLEOLIN, RARS1, NDUFA9, HSPA9, MRPS18B, ADSS2, PPIE, NSMCE4A, VEZT, ALG13, SF3B3, PYROXD1, CYCS, PDCD2, RPAP3, SSU72, NDC1, PDCL, BRD4, CCT6A, RPAIN, RBMX2, SNW1, GOSR2, SCAF11, RAE1, CASC3, MRPL22, MSL2, PNISR, NFAT5, RPL27A, BCS1L, HEATR3, MED8, RPL26, NUP205, EIF3D, RBBP8, VPS25, DDX21, PSMC6, SLC39A10, ORC5, ALG11, POLD2, MALSU1, ZNF407, HNRNPL, YJU2B, NAA30, TRAPPC11, SSBP1, GET1, TSR1, WAC, CCDC59, PSMG2, KAT7, NCAPH, RPL28, XRCC3, FARS2, RPP38, RAD51C, NUF2, ZMAT5, GMNN, MED14, DHX35, NOP10, RPUSD4, BUD23, MRPS35, CSNK1A1, GBF1, PAFAH1B1, NVL, B4GALT5, SUDS3, PTP4A1, BTF3, SRRD, MDN1, DYRK1A, UQCRC1, CENPL, BTAF1, PIK3C3, RBM19, UTP20, NOL9, ANAPC13, LSM11, MCL1, TRIT1, RPL27, MCM6, MED26, FNTB, RIF1, KPNA4, PSMD4, SCFD1, NCAPG, RTEL1, CHTF8, SNIP1, TXN, LSM10, BIRC5, ISG20L2, POLR2C, MTHFD1, OSGEP, SRPRB, COG7, SEC61B, LRRFIP1, TMA16, PPP1R7, MYBBP1A, YJU2, SRF, ERCC4, MCM2, CCNA2, UMPS, EIF3J, GET4, AK2, WDR36, CKAP5, CDC23, PSMD8, TAF5, EEF1G, PSMB3, CCP110, TRMT6, CHORDC1, ACTR10, NUBP1, UTP25, PAPOLG, HINFP, TRIR, HNRNPC, COPS2, WDR44, IK, SEC62, MRPS16, CTU1, TCERG1, TSEN2, FDX2, RBM48, WDR33, NUP43, NUP88, KGD4, FAM50A, TAF12, MRPL42, CCDC86, CUL1, OGT, ENO1, BRF1, NAA25, EXOSC10, TECR, EIF2B3, LSM2, RNF8, SUMO2, SLMAP, ATP5PB, CEP135, NUP58, PMM2, DIDO1, ISCU, MRPL49, CEP85, FEN1, CRCP, URB1, RBBP4, RAC1, AASDHPPT, MED7, FAM204A, MRPS5, INSIG1, POP4, YARS1, ZZZ3, TUT1, CALM2, TMEM258, SEL1L, CDK9, TFB1M, MIPEP, WDR20, TACC3, PFDN1, EIF4A3, MFAP1, TOP2A, SGO1, PRMT1, IGBP1, MED6, DGCR8, UTP18, CDC26, MBNL1, PSMD11, RPL24, IPO7, TRMT10C, TOMM70, RNASEH2A, NSMCE1, PDCD11, MRTO4, TNPO3, IPPK, ATRIP, METAP2, RBM17, TUBD1, ORC1, ATP5F1A, ZC3H8, CTC1, PRPF39, SKA3, EIF4E, PRC1, MED20, CCT8, MIS18BP1, PMPCA, CDC42, POLD3, PCBP2, RPS14, GNB1L, TTC1, GTF2B, SREK1, RPE, SNRPD3, NPLOC4, CAD, NIPBL, CENATAC, IMP4, SPCS3, ETF1, TIMM50, RPL38, INTS3, RPL14, VARS1, ZNF335, ANKLE2, CSTF1, ECD, MTERF4, CDC7, KIF4A, ARGLU1, SPC25, EIF1, UTP14A, NRF1, CIAPIN1, FARSB, MED4, RAD50, RPRD2, SYF2, PABPN1, TTI1, PPRC1, CDC123, TIMM9, DYNLRB1, ACTR8, SNRPC, SNRPD2, MRPL21, RPL11, RCC1, ORC4, PDPK1, SYS1, PMF1, FDXR, SMC2, SNRNP48, SDHB, SRSF1, RPS24, TUBE1, MRPL23, SAMD4B, TUFM, U2AF2, TFRC, TKT, ACTR6, SF1, RPL39, SURF6, MRPL11, CFAP20, EIF2B5, VPS53, GEMIN5, CCNK, LARS2, GTF2F1, MRPL45, MFN2, HMGCS1, NOL6, BCLAF1, MRPL9, TINF2, TIMM44, PSMD13, PDSS1, TUBB, ACACA, QRSL1, YME1L1, MICOS10, CNOT10, COX11, NUDT21, NOB1, CDC37, MRPL3, BUB1B, EMC4, SF3A2, STX18, GINS2, ZW10, THOC7, DNAJC8, NRDE2, CTU2, LARS1, NMD3, SLBP, TRMT61A, SRRM1, MRPS6, MTG2, GNL2, CLTC, GAPDH, MRPS14, CDC40, AKIRIN2, TAF8, PPP1R2, PPP2R2A, POLR2E, DCTN2, LAGE3, GART, CTCF, CDC27, PRPF38A, PSMC5, TCOF1, COX6B1, COPS4, RPL7A, NIP7, ATP5PD, CLASRP, RFC1, SRP68, SINHCAF, NOL11, DSN1, GNL3L, MED13L, RPS25, DHX33, BARD1, DAP3, SEH1L, DYNC1I2, EIF5A, PSMB6, ZMAT2, ZCCHC9, BPTF, SLF2, CENPM, FAF2, PYM1, EIF4G1, PSMC1, PPA1, CEP97, PSMD14, RACK1, MAU2, POLR3H, PHF23, NAA15, EIF2S3, UQCC2, NDUFAB1, PPP2R3C, UBA2, REV3L, UFD1, RPA1, RRN3, SRSF11, CPAP, AP2S1, RPRD1B, PPP1R15B, TRAPPC8, RNF20, UBE2M, YKT6, RPLP2, FLII, RPS3A, GGPS1, ISCA1, RHOA, FANCM, FGFR1OP2, SPOUT1, GADD45GIP1, BDP1, HAUS5, COX17, UBE2T, ATXN10, VPS52, COPE, ZBTB11, PRPF4, PAICS, ERH, POMP, MIS12, EPRS1, UBE4B, CPSF2, TRAIP, POLR3B, TRMT5, POLR1A, DNAJC19, NAPA, ATRX, SCAMP4, RBPJ, VBP1, GUK1, TAF1, PSMD1, MPHOSPH10, HSD17B10, MVD, WDR59, RAD51AP1, YLPM1, AHCTF1, RPN1, NUP133, COQ5, KIF14, MIMS1, POLA2, CCNH, WDR70, AFG2B, MRPL2, YARS2, ZC3H11A, GMPS, CLP1, POLR2A, ANAPC15, DNM2, PRELID3B, TARS2, SRFBP1, EXOSC3, USP39, NCOA1, MCM3, WDR3, NACA, WDR4, SLIRP, COX7C, RFC5, OPA1, CTNNBL1, HNRNPM, SEC63, RPS19, SAMM50, NAF1, ZMYND8, RPF1, MRPS25, TPR, MCTS1, FARSA, ZNF236, WNK1, SNRPA1, COX10, HNRNPU, GPN2, KIN, MRPL10, NUTF2, EXOSC2, HAUS8, SAP130, NUP85, FSAF1, GTF3C4, RPL12, NSL1, EIF4G2, DHX36, SDE2, ATP1A1, NSUN4, NUP50, ARL2, MTPAP, AURKA, SRP19, UBE3D, CENPN, TADA2A, WDR77, MSL1, ABCF1, NUS1, LAMTOR2, CHMP2A, POLR1G, GTPBP10, RNF40, SARS2, EIF1AX, NOC3L, ESF1, SMC3, CIAO1, DNM1L, TSG101, NOP2, TUBA1B, EEF1A1, TSEN15, RBMX, BCCIP, ATP6V1A, TICRR, MED9, TBCA, ATP6V0D1, LSG1, LTO1, CHMP4B, HMGCR, METAP1, RUVBL2, SNAPC3, EIF2S1, CLASP2, POLR3C, POLD1, TAF1D, GON4L, CEP192, MRPL38, TADA1, SNRNP200, PRMT5, TP53RK, LSM5, EIF6, POLE2, RFC3, SLU7, POLR3E, CRLS1, RPS11, ESS2, PRPF38B, BRIX1, PPP1CB, ACIN1, POLR3A, ISY1, EXOSC7, POLR2D, SLC7A6OS, PA2G4, NOC4L, UVRAG, FAU, LONP1, ATAD5, PPME1, RBM10, PRP4K, FUS, E4F1, CEBPD, DOHH, RPL4, MED31, MRPL37, RBM39, PSMG4, SUPT16H, METTL14, CCT3, PHB1, HAUS7, KNL1, EIF1AD, ZNF207, ADSL, TSR2, SUPV3L1, CTDSPL2, MCM7, GFM1, CCNF, EIF2B1, PGGT1B, DTYMK, MIS18A, ERAL1, TFB2M, U2SURP, TAF1C, HEMK2, WBP11, XRCC1, SRSF2, ATP6V1D, SUPT5H, HSPA14, GEMIN8, UPF1, PRPF6, YTHDC1, MED21, RPS19BP1, POLG2, RPL7L1, POLE, SRPRA, CNOT2, GSPT1, HUS1, TOMM20, PSMD2, NAA38, STIL, KPNB1, DHX9, RANBP2, DDX54, TMX2, COPS3, FAM32A, SRRM2, RPS8, EXOC5, NOP56, NAA10, NSF, PCYT1A, TMED10, DONSON, NUP188, EIF3M, BET1, GTF2A1, PALB2, ALG8, COPS6, EEFSEC, INO80C, SHOC2, TRNT1, C9orf78, DIS3, SDAD1, ZFC3H1, RMI1, MED10, GPN3, ECT2, RAD51B, COX7B, PABPC1, RPP30, HSPD1, CDC5L, RNPS1, TAF6, AARS1, NUP54, RTCB, CIAO3, NDC80, PSMA2, NIFK, BLM, DCTN4, MRPL35, NUP160, POLR2F, CEP55, BUB3, RACGAP1, PSMA1, MAPK14, SMG7, URM1, RRP7A, TTF1, PTMA, COPB2, XRN1, STX5, INTS5, ABT1, LSM3, SF3A1, UBA52, URB2, MAX, RPS9, COG8, NOP53, CEP295, CAMLG, CDC73, CSTF3, EHMT1, EIF4B, ANAPC10, EIF2B4, SLC25A26, DDX39B, RSL1D1, RPL6, SP1, PPP2R1A, RPLP0, TXNL4A, GATB, HNRNPF, RPL13, RFT1, RPP14, DDX55, GRB2, TAMM41, POLR1C, TYMS, BNIP1, SF3B6, CSTF2, PCNP, GAR1, SNU13, SRD5A3, PLRG1, MRPL54, YBX1, TUBGCP6, SBDS, MED22, ORC3, GTF2E1, ATP2A2, PSMB1, RIOK1, TRRAP, EZH2, KARS1, COG4, THAP12, CCDC47, ZNF574, OIP5, MRPL17, PSMD12, SNRPF, DPH5, FTSJ3, PDSS2, PWP1, ASCC3, TUBGCP5, RPS18, RFWD3, HSCB, PPP2CA, DCTN1, GINS3, RPS27, USP10, DAD1, HARS1, ELP5, VPS29, RPN2, VMA12, TRPM7, NPM1, HSD17B12, SSB, NARS1, TAF1B, SRSF7, SUPT4H1, ZPR1, DYNC1H1, NHP2, LAMTOR5, USE1, MRPS33, ACTR2, DR1, NELFE, MMS19, IARS1, TPX2, PPWD1, PAK1IP1, SERBP1, MCMBP, DARS1, MRPL16, RSL24D1, CCAR1, LSM4, COG2, CCT4, PPA2, BCAS2, RPAP1, ARPC3, ELP4, GAB2, ELP6, FTSJ1, SMC1A, NOL8, COQ3, PGD, ARMC8, ZBTB2, C18orf21, TFAM, RRP36, XPO5, SMG5, XRCC6, GFER, RPL23A, DCPS, COPS8, KCMF1, PSMA5, ANAPC4, ANAPC11, PAM16, EIF5B, TRUB2, TBCB, SPDL1, OGDH, GTF3A, MRPS30, FNBP4, KDM8, PARN, SHMT2, EXOSC9, POLA1, PPIL2, RAPGEF6, SEC13, RNMT, RPL31, MED19, GOLT1B, TEX10, NUP107, CEBPZ, BRCA2, BECN1, MRPL50, TRA2B, RBM28, YEATS4, VPS35, PLK1, DDX10, SNRNP40, PSMA3, RAD51, RAN, MRPS23, WDR55, SMARCE1, TUBG1, NKAP, POLR3F, CENPA
Column: 13229_2024_633_MOESM2_ESM.xlsx-Table_1_-_Blomen_-_2015-AAMP

Genes (1567): DOT1L, UXT, ATRIP, MRPL28, SRP68, CTU1, DDN, MMS22L, NARS1, POLR2G, HECTD1, MRPL17, ACO2, PRELID3B, GART, PPP2R1A, ATP6AP2, SFPQ, MRPL9, H4C1, ATP13A1, PRPF4, PRSS33, LARS2, CENPQ, YTHDC1, IMP4, STN1, HNRNPM, ZNF574, TOMM40, ORC6, CENPN, NUDCD3, MAD2L2, COX6B1, ESPL1, PRPF31, HARS2, C8orf33, INCENP, SRRM1, MRPS23, MYC, PFAS, TMEM41B, CTNNBL1, HYOU1, SNRPC, DNM1L, WDR75, ADAT3, SKA2, MRPS30, CRKL, ARPC4, NUP58, GET4, MAT2A, ATF7, MRPS15, COA3, DCTN5, PGK1, BORA, RPS13, RPS21, IMMT, MTOR, PSMC2, NSMCE3, UTP4, SACM1L, YY1, NOB1, GINS2, GTF2H4, NAPA, TUBG1, RBBP5, WDHD1, DDX20, COX10, CCNA2, GTF3C1, NOM1, NUP133, WDR33, DNAAF10, RFC5, PRP4K, CNOT2, EIF1, ANKRD49, GMPPB, UNC119, ASCC3, ARMC7, CDCA3, TRMT61A, UMPS, MTREX, DDX21, PSMC3, RPP40, PCF11, SRPRA, METAP2, SHQ1, ADSL, BCCIP, RPL29, NOPCHAP1, POLRMT, TIMELESS, RNASEH2A, IPO9, PGLS, PPP1R8, EXOSC8, THAP1, ZNF830, ATP1A1, SAMD4B, NUP155, MMS19, AFG2B, DIS3, NCKAP1, ABT1, GPS1, INTS14, PSMA3, CACTIN, DAD1, TARS1, SMC2, SPC25, TMEM258, INTS4, RPF1, ANAPC4, RPS4X, CENPE, SYVN1, ROMO1, ESS2, GAK, PISD, PHAX, UQCRC1, CDC37, SON, RPS15A, CLNS1A, GLE1, KNL1, CDIN1, DDX56, RBM28, EIF5B, OIP5, TSEN54, GTF2E2, DNMT1, PSMC4, GLRX3, LSM7, GCN1, CKAP5, MRPS18C, LAMTOR2, MRPL57, ATXN7L3, CINP, ILF3, TLCD1, SEC13, SF3A1, RPS9, DNAJC11, CDAN1, POLR1H, PUF60, BCAS2, ELP6, WDR7, PMVK, TTC27, TIMM10, MCM7, RPL18, PABPN1, KIF18A, DHFR, MRPL34, DYNLRB1, MRPL20, UFD1, PRKAR1A, FBL, UFSP1, SKA1, CYFIP1, MPHOSPH8, LIAS, TFB1M, DICER1, RPTOR, TARS2, RRM1, CENPF, ATP6V1E1, PSMD2, FDX2, MRPL53, YKT6, URB2, RABGGTB, CENATAC, FANCI, PIK3C3, TOP3A, WDR18, BRCA1, XYLT2, MVD, INTS5, BLM, GUK1, SART3, SMC1A, TAF10, ANAPC2, PTPA, PIGV, MRPS6, CTR9, TRAPPC11, TUBD1, NAA20, MRPL40, TRAPPC8, CDC16, SURF6, ZNF283, NOL12, MRPS11, NPLOC4, CIP2A, SLC25A45, OR8I2, CHERP, RPP25L, ERCC3, QRICH1, SNUPN, SPDL1, KNTC1, THOC1, GOSR2, EIF2B1, RRM2, INTS10, FTSJ3, TIMM13, MORC2, THOC2, CENPW, UTP18, RPUSD4, ACTR8, GBF1, SIN3A, PRKDC, INTS7, NUFIP1, TERF2, PGGT1B, NAE1, TAF4, SNX22, INTS8, PNPT1, YAP1, FARSA, USO1, CEP152, SMG6, ALDOA, VPS18, HAUS3, RPP30, DDX59, RPL13, TFAM, EXOSC2, PRMT1, RMP64, CDC123, NDUFA2, EIF3B, NDOR1, RBMX, DNAJC2, DDX52, PSMB2, DRAP1, ATP6V0D1, CFAP298, CLASRP, SOS1, RPN1, TPX2, PKMYT1, KAT8, ATP5F1A, NAF1, EXOSC10, HSCB, PDCL, NBAS, NOP2, GGPS1, POLR3D, UBR4, PI4KA, POLR3H, HTATSF1, BICDL2, EIF2B3, CENPC, NUDC, SF3B4, TAF6L, HNRNPK, RPL27A, EIF1AD, GTF3C3, MTPAP, MRPL46, RARS1, AARS1, GNL3, TIMM29, PEX16, KATNB1, EIF2B4, DHX36, POLA1, TBCE, SOD2, CIAO1, EIF3D, GTF2A2, POP5, CDCA5, RRS1, ZC3H3, G6PD, LSM11, ATP2A2, DIMT1, NCBP1, SKA3, RTF2, METTL17, NRDE2, SCGB1C1, SRP54, PAK1IP1, OXSM, VARS2, HAPSTR1, SRBD1, UBL5, SMARCB1, SMC5, ZNRD2, RPP38, TSG101, NAPG, YAE1, POLR2H, CEBPZ, SEC61A1, SUDS3, DHX35, TAF12, MYBBP1A, NSL1, PFDN1, GID8, MRPL15, KIN, YEATS4, GET3, NSMCE1, DLST, EIF2S1, INTS3, DDX23, MCM2, MRPL19, CUL2, MRPS26, GAR1, GFER, AIFM1, HCFC1R1, NUP107, DTL, PARN, LIN7C, NHLRC2, RPL7, MRPL43, RNF8, EIF2S3, MRPS2, SNRPD3, SMARCA5, MRPS34, LRPPRC, ATP6V1B2, SRSF2, PRKRA, RPL31, XPO1, CHD4, COP1, CDCA8, CIAO3, ATP6V1C1, DCPS, HNRNPH1, PRPF3, NOP56, GTF2E1, MRPL51, CUL3, CNBP, POLD2, PREB, ENO1, NCAPD3, SMG5, RANBP2, ORC2, NOP16, EIF3G, ACLY, PSMG3, NLE1, MRPL47, ALG11, PAFAH1B1, BRD4, SNRPF, ITGB5, SLU7, VPS72, POLG, HMGCR, GON4L, ARCN1, DNA2, NUP98, WARS2, SS18L2, LSG1, PRPF8, NOP53, PSMD13, PSMD3, PPP6C, UPF2, ERCC2, NUP88, ABCF1, CSNK1A1, NDUFS2, DDX3X, LEMD2, ASNS, COPG1, TAF6, CDK2, ELP5, NKAPD1, RAD21, HUWE1, TUBGCP2, CTDP1, EXOSC3, COPZ1, EEF2, USPL1, ALG2, SRRT, SNCB, SDHA, NUP62, SCYL2, ZNHIT2, RBM12, MLST8, MROH6, TOP2A, OXA1L, CLTC, NSMCE4A, TXNL4A, RPL4, NDUFB6, NXF1, WDR3, KARS1, NDUFAB1, DAP3, DOLK, SEPSECS, SRSF11, SNF8, VCP, GRWD1, VRK1, MED14, COPE, HGS, OGDH, RPIA, MRPS9, USP7, TXN2, RPLP2, PLRG1, CSTF3, BUB3, NOP10, KIF2C, SLC30A9, NOC4L, METTL3, PSMB5, RPL19, SURF1, ATP6V1H, SLC35B1, ZBTB17, UQCRQ, CPSF3, YBEY, TRMT5, PUM3, PRPF38B, DTYMK, TEX10, ZBTB35, OGA, PPM1D, ZC3H18, RPS27, POP1, MYBL2, MRPL45, CEBPE, DMAP1, TSLIG3B, DDX27, SF3B3, TRIM28, MIS18BP1, RNF168, MRPS25, PRIM1, WDR82, SF3A3, MCM10, ILF2, SAMHD1, PSMD8, RCC1, THOC5, NDUFB7, SPCS3, NUP43, UBA2, POLD1, MRPL16, PRKRIP1, NHP2, BCL2L1, LONP1, ABHD11, RTTN, DNAJA3, U2SURP, HARS1, BOP1, DDX18, SMNDC1, HCFC1, BDP1, PPP1R15B, POLR1A, ZRANB1, COG8, WDR55, BRIX1, RAN, SENP6, ACSL3, AKIRIN2, RPS5, NUF2, PRC1, RHPN1, LENG8, SUGT1, HSPA9, PHB2, FCF1, NXT1, SPOUT1, NUCLEOLIN, MRPS5, SSRP1, PTPMT1, AFG2A, PSMD6, PSMC6, MDM2, NCBP2, TTI1, TAF5, ACTR3, NDUFB5, LAS1L, CPSF6, HSD17B10, TNPO3, UTP14A, DPM1, FKBPL, TRAPPC1, ZMAT2, ACTR10, PDCD11, PCNA, SAMM50, DONSON, C9orf78, CDC20, RIC8A, RNF113A, NOL7, RPP21, DNAJA1, ORC5, C1QBP, EIF4A3, SCFD1, MRPS10, TTF2, NFS1, NAA15, POLD3, PPP1CA, RAD9A, GPKOW, ATP6V1G1, BTAF1, CDC45, ANKLE2, RFC2, NSMCE2, TLN1, HUS1, POLR3C, GLRX5, POLR2B, HAUS1, PSMD11, POLR1E, NUP93, MIS18A, ELP1, TRUB2, AFG3L2, CCT5, DHX33, RSRC2, SKIC8, NPM3, MRPS28, SUPV3L1, TIGD3, FARSB, PNN, AIRIM, NDUFB8, CDC5L, RNMT, GNL3L, DHODH, KRR1, MED12, OGT, SRPRB, BNIP1, ORAI3, POLE3, COMTD1, COPA, DGCR8, NPAT, ALG13, ICE1, ACACA, PHB1, SGO1, MIMS1, METTL16, RBM34, ANKRD63, SDAD1, XRCC3, SOD1, UVRAG, DDX6, TBP, LYRM4, RAC1, SNRNP35, MTRFR, SRSF7, COPS4, AURKB, FIP1L1, DCAF7, ARGLU1, PNO1, RPS19BP1, RFC1, DDX42, ORC3, DDI2, PPP1R35, RRP15, BRAP, PSMD14, MED30, RBM14, PPP1R7, TBL3, CENPP, CDC73, COA7, YRDC, MAU2, TEN1, RPS29, RACGAP1, TTK, KANSL2, PSMD4, BLTP2, SF3B1, DPH1, CDK12, HEMK2, RNPC3, RBM17, COX15, TRRAP, TINF2, MCM3AP, PMPCB, DTX4, NOP58, USE1, TAF1C, EXOC3, ESF1, NAT10, SKP2, NCAPG, RUVBL2, RTF1, POLR1B, METAP1, ZCCHC9, UBE2I, EIF3J, PTPN11, DHX37, TXNRD1, VARS1, RRP9, RABGGTA, MDN1, RNF40, URM1, VPS28, CCT3, KCTD10, COASY, NAA38, GINS3, CCND1, CARS2, RPN2, SYMPK, MRPL38, GNB1L, TSLIG2, ATP5PB, UQCRB, QRSL1, GFM2, XPO5, SRFBP1, MED20, ZNF207, PSMB3, PSMD7, POLR1C, PSMB7, PPP4C, DDX47, TTC1, ZWILCH, SSBP4, EIF4G1, RARS2, IPO11, CHAF1A, IARS2, TICRR, PSMD12, NAA10, DDX46, RPF2, DYNC1H1, TRMT6, THG1L, LTO1, NDUFA13, GTF3C2, CPAP, GRPEL1, ALYREF, MRPL11, MVK, CPSF2, PSMG2, GINS4, TAF1B, EIF3L, NARS2, CENPT, MRPL12, COX4I1, RPS18, NEMF, KAT2A, CEP192, DCAF1, SNRNP25, POLR3F, NOC3L, ZNF622, CLP1, TRIP13, SUPT5H, KTI12, PSMB6, VMA12, ATP6V0C, MCM4, DHDDS, MRPL21, PGS1, NOL9, HNRNPA2B1, DDX55, EIF3M, TOP1, WEE1, AGO2, DUSP12, RPL36A, COQ5, RSAD1, HAUS7, MARS2, ZFC3H1, FNTB, USP5, KRI1, RCC1L, DHX16, MAK16, RBM33, LTV1, SF3B5, RPL22L1, TTI2, RPL10, RNF20, HAUS8, BRAT1, CDC6, RPAIN, EXOSC4, NUDT21, ORC1, MFN2, ERCC1, SEC16A, JUNB, KEAP1, ELP3, DDX24, OSBP, ZZZ3, PRPF40A, MRPL39, TXNL4B, UTP20, MCM6, RBM48, RPL3, PRPF6, IPO13, SAE1, ZPR1, BARD1, CENPO, ELP4, WDR46, BAHD1, SYS1, HEATR1, ZNHIT6, TUBE1, PFDN6, TAF2, POLR1F, ETF1, COG3, PRPF18, COQ4, TPR, UQCRFS1, OSGEP, PDE4DIP, PPIL2, ITGAV, TUBGCP5, TSEN2, TAF1, LARS1, ZBTB11, CDC25A, PKM, HSPA5, TUFM, NOL6, ERCC4, PGM3, TIMM50, SRF, MPHOSPH10, CPSF4, SNAPC2, NUMA1, POLR1G, NDUFC2, NR2C2AP, DPM3, DIDO1, NCAPD2, WDR36, XRCC5, ZNF407, SETD1A, RPS11, ORC4, MRPL14, TRAPPC4, LRR1, HSPA14, VPS54, PCYT1A, ATP5F1D, XAB2, WDR83, MRPS35, CIAO2B, WDR77, WNK1, NOLC1, AQR, DCTN4, GADD45GIP1, MED19, CDK9, CBLL1, NOL8, UTP15, EBNA1BP2, NKAP, SNRPB, SBNO1, CENPM, DHX8, WDR73, NOP14, STX5, FEN1, BCS1L, BRD8, EIF2B2, MRTO4, HJURP, SCO2, EIF6, PCID2, POLA2, TONSL, TARBP2, KIF11, COQ2, INO80, EMC1, COPB1, COPS6, MIPEP, CARS1, CTDNEP1, NAA35, CCNH, ELAC2, EXOSC5, NRBP1, DROSHA, REXO2, SGF29, EIF3A, NAA50, COG2, SNW1, SPRTN, SAP18, EXOC4, CCT6A, ILK, STRN3, SAP130, POLE2, THAP11, WDR74, WDR5, TP53RK, SNRPE, DNLZ, GET1, ATP5ME, URB1, DSN1, BRD2, RUVBL1, RFC3, AATF, KIF23, SUPT4H1, DARS2, PAXBP1, EFTUD2, ACTL6A, IER2, RPP14, TIMM22, IDH3A, MED26, NAA30, GTF3C5, NELFA, TRNAU1AP, DDX39B, AHCY, VMP1, PTK2, DARS1, PMPCA, MOCS3, GEMIN5, SRCAP, TSR2, PDCD7, RPL12, ARIH1, CNOT1, RPLP0, THOC7, U2AF2, NELFCD, POLR2E, GTF2H3, NMT1, E4F1, CHMP2A, UTP23, MED9, PELP1, SNIP1, TRMT112, INTS11, MFAP1, EIF3H, CCDC86, NEDD1, CMTR1, EIF2B5, PAF1, MED11, PSMA4, EIF4A1, XRCC2, TKT, HAUS4, UPF1, ENOPH1, NAA25, DBR1, NUP214, MECR, ACTR1A, DNM2, USP36, POP4, KDM8, NSA2, SLC25A26, DCTN2, MRPL18, DDX49, VMA22, MRPS27, UTP3, DHPS, USP8, GTF2B, POLR3A, WDR4, ALG14, RRP36, WDR25, ELP2, SCD, NCAPH, INTS1, NGDN, CHMP6, PRMT5, PLK4, GFM1, RBBP8, TIMM23, DDX41, PIGS, RPL38, TUBGCP4, PTCD3, TUT1, TSR1, SARS2, RIOK2, IARS1, ERCC6L, PDPK1, KMT5B, SMC4, TRAPPC13, UTP11, CPOX, EPRS1, COX5B, CSTF1, TUBGCP3, ATP6V1D, SMG1, HAUS5, RCL1, POLE, COPS5, CHMP4B, CWF19L2, FSAF1, GLI4, ANAPC10, ATRX, RBM25, SSU72, TMED2, EIF3I, IMP3, THAP12, CTPS1, PSMB4, INTS9, ECT2, PSMA1, ANAPC15, PARS2, RANGAP1, TMED10, ACTR6, CTC1, MCM3, AARS2, DPAGT1, WDR70, INTS2, GTF3C4, VHL, TEFM, TSFM, GPN2, NOP9, CRLS1, MED27, NIP7, MED1, CHMP3, LIN52, MEPCE, DDX54, TOE1, H2AX, SRSF1, PRPF19, ALG8, MRPL27, POP7, CWC22, UTP6, SLC51B, CFDP1, PPRC1, UBA1, DNTTIP2, MRPS14, DCTN6, MRPL13, CCNB1, VPS25, ANAPC11, UROD, RPA1, ISCU, DHX15, MCMBP, RPL8, RPA2, POLR3B, ELL, CENPI, CRIPT, GTF2A1, PSMA7, XRN1, SHOC2, KANSL3, PSMA5, PGD, SNAPC4, COPB2, TAF13, PELO, VPS13D, DMRTC2, ZNF408, MRPS22, CNOT9, SNRPD2, ARL2, PSMG1, DDB1, TOPBP1, RAE1, CEP97, NUBP1, DHX9, GNL2, ATP5F1B, EXOSC7, SEH1L, RPS2, DKC1, MED18, CCT2, TIMM44, ARFRP1, ISY1, ABCB7, METTL1, SLC25A28, CHAF1B, YARS2, GSPT1, PPAN, BYSL, PRPF39, INO80B, LUC7L3, BUB1B, PET117, RNASEH2B, C18orf21, RRP12, POLR2D, SART1, CPSF1, HM13, NOC2L, PSMD1, GRB2, ATR, CDC23, DPH5, TBCD, RAD51C, DDX5, CCT7, CENPL, NELFB, MRPL37, NUP85, KPNB1, POLR2L, SNAPC3, UBTF, SEC63, GTPBP8, ZMAT5, RAD51, CTCF, HMGCS1, RRP1, MCM5, SF1, POLR2I, SFSWAP, ATL2, CCNK, CENPA, RFT1, CSE1L, KANSL1, LSM4, SPC24, IPO7, CTU2, YJU2B, MASTL, CENPK, RSL1D1, NSF, PDCD5, POLR2C, EXOSC1, MED17, MRPS12, MRPL22, LENG1, SUPT6H, DSCC1, BRCA2, BRF2, ATIC, TLDC2, RTEL1, EIF5, ATP5F1C, NDUFA11, E2F3, YEATS2, PPWD1, BAP1, RNGTT, RIOK1, GPI, TAF1A, YARS1, BMS1, PTPN23, MRPS18B, TBCA, CFAP20, NUP160, TCP1, DDOST, BRF1, SCO1, CUL1, U2AF1, NDC80, GPN3, PWP2, MRPL41, TTF1, PNISR, RACK1, CCT4, ALG1, NUP205, NOL10, RPL11, STRIP1, COL9A3, NDUFV1, MRPS18A, USP37, FANCF, NRF1, CAD, BUD13, RINT1, CRNKL1, GEMIN2, GMPS, RFWD3, MRPS7, FNBP4, DHX38, CEP85, CDT1, RPL9, DNAJC9, CSNK2B, TNPO1, AASDHPPT, URI1, KLF16, EXOSC9, MED6, POLR3K, SPTSSA, SMC3, PCBP1, ATP6V0B, PDRG1, PSMA2, RPL23A, TUBGCP6, ISG20L2, NCAPH2, TBCC, INTS6, NVL, HDAC3, MRPL44, MTHFD1, SMC6, TRAPPC3, DCLRE1B, WARS1, MRPL4, BUD23, RPAP2, RBBP6, PPP1R10, ZC3H8, MTIF2, AURKAIP1, UBA3, HINFP, LAGE3, NSRP1, SF3A2, RAD51D, SNU13, UNC45A, IGBP1, RFC4, COA5, WDR43, BUD31, DR1, VIRMA, RAF1, PLK1, COG4, EXOC1, RPAP1, CEP57, WRAP53, SF3B2, BIRC5, SLC7A6OS, RBBP4, CRCP, XRN2, PPP2CA, TRAIP, MRPS24, TRAPPC5, SRP72, UTP25, PPP3R1, HOXC6, EIF4E, USP39, MED4, ECD, TACC3, RBM19, FAM89B, NCAPG2, DDX1, SLC39A7, SNRNP200, TRIAP1, ATP6V1A, PSTK, IBA57, PSMB1, PES1, CNOT3, EXOSC6, WDR12, ANAPC5, DDX51, PSMC5, KDSR, POLR2A, STX18, CHD1, YJU2, GTPBP4, PFDN2, GPN1, CHEK1, NUP153, HNRNPU, TEDC1, RICTOR, OPA1, EWSR1, SLC25A10, SNRNP48, FAM50A, SNRNP70, PMF1, DLD, MED7, RPL10A, MRGBP, TANGO6, MALSU1, COPS3, PNKP, PPIL4, GMNN
Column: 13229_2024_633_MOESM2_ESM.xlsx-Table_2_-_Godini_-_2015-AAMP

Genes (100): SATB2, CTNNB1, EPHB2, SLC1A1, TSC2, CAT, NTRK1, CACNA1B, CYFIP1, SHANK3, DNMT3A, PAFAH1B1, CTNND2, IL6, PIK3CD, CNTNAP2, APP, GRIK2, CRP, BDNF, ADRA2B, EGFR, HNRNPU, GRIN1, DRD2, CREBBP, IL1B, RAI1, HDAC4, CHRNA7, DRD4, EXT1, SLC1A2, FOXP1, RBFOX1, GAD1, PIK3CB, NGFR, CACNA1A, PIK3CG, CD38, FOXG1, GRIN2A, KCNJ10, MAPK1, NRXN1, APOE, TCF4, FOXP2, UBE3A, SETD2, TRIO, VIP, CNTN2, SLC6A4, CHDH, IL1RN, SETD1A, CACNA1D, AUTS2, CADPS2, NR4A2, NUFIP2, GRM5, ARSA, GRIA2, GRM1, GRIN2B, SLC6A3, NRG1, GABRB3, ERBB4, SOD2, IL1A, SYNGAP1, COMT, RORA, PIK3CA, NLGN2, DLG4, RELN, GABRA5, SLC12A5, CUX2, SLC52A2, GRIK4, PRODH, LRP2, SOD1, KCNQ2, TERT, TLR4, PTEN, MAPT, ADA, ELP4, MTOR, PAX6, MTHFR, MBD5
Column: 13229_2024_633_MOESM2_ESM.xlsx-Table_3_-_NDD_genes-ACTB

Genes (91): SLC52A2, PTEN, GRIK4, COMT, ERBB4, SOD1, RORA, CYFIP1, RBFOX1, NUFIP2, IL1B, TCF4, GRM1, CACNA1D, GABRB3, MAPK1, VIP, TERT, PIK3CG, TRIO, CHDH, CNTN2, CUX2, MTHFR, APOE, EGFR, MBD5, SLC1A1, CACNA1B, CRP, NTRK1, PIK3CD, TSC2, SOD2, KCNQ2, FOXP1, SHANK3, ARSA, CADPS2, HNRNPU, SETD2, ACTB, LRP2, IL1A, UBE3A, ADRA2B, IL6, NRG1, GAD1, TLR4, FOXP2, PAFAH1B1, HDAC4, FOXG1, BDNF, DLG4, NLGN2, SLC6A4, GRIN2A, CACNA1A, PAX6, CD38, RAI1, ADA, CTNND2, GRM5, SLC6A3, AUTS2, NRXN1, NGFR, DRD4, APP, PIK3CA, CAT, PIK3CB, NR4A2, SLC12A5, GRIA2, MAPT, EXT1, GRIK2, CHRNA7, RELN, MTOR, SATB2, SYNGAP1, CNTNAP2, SLC1A2, GRIN2B, EPHB2, GABRA5
Column: 13229_2024_633_MOESM2_ESM.xlsx-Table_5_-_overlap_hits-query

Genes (77): ACTB, CAT, MTHFR, NR4A2, DRD4, MTOR, LRP2, MAPT, GABRB3, TCF4, HDAC4, CACNA1B, CHDH, APP, DLG4, ADRA2B, RELN, GRIK4, RBFOX1, MAPK1, TLR4, GRIN2A, CTNND2, CACNA1A, CACNA1D, SLC1A1, GRM1, PAX6, COMT, EXT1, EPHB2, NUFIP2, CYFIP1, NLGN2, PIK3CB, NRG1, TSC2, APOE, CADPS2, FOXP2, VIP, GRM5, MBD5, NTRK1, ARSA, SLC6A3, RORA, CRP, GRIN2B, EGFR, GRIA2, CHRNA7, GRIK2, CD38, ADA, GABRA5, GAD1, CNTN2, AUTS2, SLC6A4, PAFAH1B1, SETD2, SLC12A5, PIK3CG, CUX2, SHANK3, RAI1, SATB2, NRXN1, TRIO, PIK3CD, TERT, IL1A, CNTNAP2, ERBB4, HNRNPU, KCNQ2
Column: 13229_2024_633_MOESM2_ESM.xlsx-Table_5_-_overlap_hits-subject_genes

Genes (101): KCNQ2, HDAC4, TSC2, PRODH, CREBBP, NRG1, HNRNPU, APOE, GABRA5, ERBB4, CD38, SLC1A1, SYNGAP1, NR4A2, CACNA1B, KCNJ10, TLR4, SLC12A5, IL1A, SLC52A2, PIK3CB, APP, FOXP1, CACNA1A, DRD2, CHDH, NTRK1, RELN, CYFIP1, VIP, SHANK3, CNTN2, AUTS2, GRIK2, ARSA, PIK3CG, NLGN2, SETD2, PAFAH1B1, CNTNAP2, GRIN2B, PIK3CD, ADRA2B, GRIN2A, DLG4, CUX2, SLC1A2, IL1B, ELP4, UBE3A, GRM5, IL1RN, RAI1, TRIO, MBD5, CACNA1D, NRXN1, MTOR, COMT, GRIA2, CTNND2, RBFOX1, FOXP2, CHRNA7, MTHFR, NUFIP2, DNMT3A, BDNF, SLC6A4, TCF4, IL6, EGFR, GRIN1, SETD1A, ACTB, SOD1, CRP, ADA, LRP2, MAPK1, DRD4, NGFR, SOD2, GABRB3, FOXG1, PAX6, TERT, MAPT, RORA, GAD1, CAT, PTEN, SATB2, CTNNB1, GRIK4, PIK3CA, SLC6A3, EXT1, CADPS2, EPHB2, GRM1
Column: 13229_2024_633_MOESM2_ESM.xlsx-Table_6_-_RVIS_human_v_macaque-hgnc_symbol

Genes (5): MBD5, NRXN1, CACNA1D, AUTS2, CNTNAP2
Column: 13229_2024_633_MOESM2_ESM.xlsx-Table_8_-_Top5_not_NHP-overlappingGenes

Paper: PMC11755938
